Paper: PMC4865987
Source: Rummagene, which extracts columns of genes from supplementary tables. Genes are given as human symbols even where the study used another organism, and not in the table's order.

Column: 12920_2016_184_MOESM1_ESM.xls-S1-Gene
Genes (139): GCDH SLC26A4 NR2E3 GBA1 NTRK1 FANCC COLQ FERMT1 CFTR PUS1 RARS2 RAG2 HSD3B2 ACADS USH1C MAK FAM161A NPC1 USH2A BLM GALT CYP11B1 TSFM SAMHD1 F13A1 FOXRED1 FAH TRMU MLC1 ADGRG1 IMPG2 ACADSB BCKDHB ADAM9 NDUFS5 SAMD9 GNPTG SLC22A5 AMN MYOC MYO3A DST SLC4A11 NCF1 PEX2 GLB1 CLRN1 LCA5 ATM PEX6 ERCC2 GUCY2D TBX19 ITGB3 TERT PCDH15 PHGDH TMEM216 FKTN DHDDS SEC23B SMARCAL1 DYSF MTTP ITGA2B CERKL RPGR ABCC8 CNGA3 NDUFS6 SCNN1B TMC1 AIPL1 ACSF3 BEST1 PAH VSX2 DLD POU1F1 ACADVL MED17 MPL LRP5 PEX12 CYBA MCOLN1 GNE MCCC2 LIPA CYP21A2 EYS GJB2 ADAMTS2 XPC FANCA CTNS VRK1 CYP11B2 ALPL TYR SERPINA1 TK2 CYP27A1 TYMP CRYAA CDH23 CYBB GAMT STRA6 PROP1 LOXHD1 AIRE DNAI2 NR0B1 LAMB3 ASPA NEB ATP6V1B1 AGL HAX1 SMPD1 MYO15A ASNS SGSH ARSA MYO7A MRAP SLC25A13 CYP1B1 COL4A5 HADHA GAA DKC1 G6PC1 HBB HEXA RPE65 ELP1 CDH3
